Paper: PMC5378170
Gene lists read by software from the paper's tables and supplementary files (Rummagene). Names were converted to human gene symbols, whatever the organism studied; row order is not kept.

Column: supp_gr.215517.116_Supplemental_Table_S5.xlsx-VEP-GENE
Caption: Supplemental Material
Genes (30): SACS, LMX1B, CNTN3, ANO1, WDR7, TBCB, DSCAML1, PPP6R3, ARHGAP5, FAM167B, PIGN, VWC2L, SPON1, ZAN, SRGAP1, ZBTB21, CNOT6L, SAMD9, PKDREJ, DNAH7, OR5D16, CRY2, FTSJ3, MUC16, PLEKHA8, KDM5A, PHACTR4, HDAC11, TMPRSS3, IFNA16

Column: supp_gr.215517.116_Supplemental_Table_S5.xlsx-FunSeq-GENE
Caption: Supplemental Material
Genes (13): DAB1, WIPF1, ARHGAP5, NKX2-6, PRDM1, POU3F2, BMPR1B, TMEM39A, SBF2, FMN2, MDC1, VEGFA, AIF1L
